Paper: PMC1410754
Gene lists read by software from the paper's tables and supplementary files (Rummagene). Names were converted to human gene symbols, whatever the organism studied; row order is not kept.

Column: bcr1343-S4.xls-15181-Table_TS4
Caption: and MCF-7 H2 cells induced by exposure to exogenous, recombinant TGF-β1 for 6 or 2**4**  Additional File 4A table (Excel file) listing the effects of 6 h TGF-β exposure on MCF-7 H2 cells. It includes 62 elements (0.3% of total) up- or down-regulated greater than 1.5-fold with a p-value < 0.01  Click here for file
Genes (55): APOBEC3B, ASPH, AURKA, AURKB, BUB1, CADM1, CAV1, CCNA2, CDC20, CDCA3, CDH12, CDKN2C, CENPE, CEP55, COL5A1, CXCR4, CYP4B1, DLGAP5, EIF5A, ESPL1, GPRC5A, GTSE1, H2AX, HMMR, ID1, IGFBP5, ITGB6, KCNK15, KIF14, KIF20A, KIF23, KIF4A, MAGED2, MKI67, MSMB, MYBL2, NAV2, NDC80, NEK2, PBK, PFKFB3, PMEPA1, PRC1, PSMB8, PTTG1, RAD51AP1, RASGRP1, S100P, SHCBP1, SMC2, SOX4, THBS1, TOP2A, TPX2, WDR82

Column: bcr1343-S3.xls-15093-Table_S3
Caption: by exposure to exogenous, recombinant TGF-β1 for 6 or 24 h (Additional files 2, **3**)  Additional File 3A table (Excel file) listing the effects of 24 h TGF-β exposure on MCF-7 CN cells. It includes 352 elements (1.6% of total) up- or down-regulated greater than 1.5-fold with a p-value < 0.01  Click here for file
Genes (33): CADM1, CENPE, CFDP1, DRAP1, FCMR, HADHA, HAPLN2, ISG15, KIF23, MKI67, MRPS28, MSMB, NDC80, PATJ, PDE4D, PMEPA1, POGZ, RASGRP1, S100P, SCGB2A2, SLC35E1, SLC7A11, SLC7A5, SMN1, SOX4, THYN1, TOP2A, TRPC1, UTP25, WSB1, YWHAE, ZC3H7B, ZMYND8

Column: bcr1343-S6.xls-22494-Table_TS6
Caption: for both the MDA-MB-231 CN and H2 cells exposed to exogenous, recombinant TGF-β1 for **6**  Additional File 6A table (Excel file) listing the effects of 6 h TGF-β exposure on MDA-MB-231 CN cells. It includes 92 elements (0.4% of total) up- or down-regulated greater than 1.5-fold with a p-value < 0.01. This table also contains the overlapping TGF-β induced signature obtained in a similar, previously published experiment [85]  Click here for file
Genes (145): ABL1, ACLY, ACOX2, ACTN1, ADAM19, ADAMTS1, ADM, ADORA2B, AGTPBP1, AKAP12, ANKLE2, APOBEC3B, ARFGAP1, BCHE, BHLHE40, BIN1, BNIP3L, CAPRIN2, CAVIN2, CD55, CDC42EP1, CDC42SE1, CHST11, CITED2, CLEC2B, COL1A1, COL4A1, COL4A2, CRADD, CREB3L1, CXADR, CXCL8, CYP26B1, DOCK4, DUSP4, DUSP6, EDN1, EMP1, EPB41L4B, EPHB2, EREG, EVI2A, FAM3C, FEN1, FHOD1, FLNB, FLRT2, FN1, FNDC3B, FSTL3, FURIN, GADD45B, GALNT10, GEM, GFPT2, GLRX, GNAS, GPRC5A, HES1, HFE, HNMT, HPCAL1, HYPK, ID1, ID3, IER3, IFIT1, IGFBP3, IGFBP6, IL11, IL18, ITGAV, JAG1, JARID2, JUNB, KLF7, KRT7, LAMB1, LMCD1, LTBP2, MKI67, MLPH, MLXIP, MMP14, MYBL1, MYO10, NCOR2, NDST1, NEDD4L, NFYB, NMI, NOX4, NR2F2, NUAK1, P3H2, PCDH7, PDLIM4, PLAU, PLEK2, PLXNA2, PMEPA1, PODXL, PRRC2A, PTK2, PTPRE, PTPRK, PTX3, RAB38, RBM10, RBMS1, RFTN1, RGS10, RGS4, RHOB, SERPINE1, SGK1, SLC19A2, SLC25A37, SLC29A1, SMURF1, SNAI2, SOCS2, SPHK1, SPRY2, SSB, STC1, STK17A, TACSTD2, TAGLN, TAGLN2, TFIP11, TFPI, TFPI2, TGFBI, THBS1, TM4SF1, TNFRSF21, TPM1, TRIO, TUBA4A, TUFT1, VEGFA, WNT5A, WNT5B, YLPM1

Column: bcr1343-S1.xls-20217-Table_TS1
Caption: a loss of TGF-β signal transduction in MCF-7 cells with elevated levels of HER-2 (**Additional file 1**)  Additional File 1Transcript profiling of HER-2 overexpressing MCF-7 breast cancer cells reveals TGF-β pathway alterations. Schematic of results obtained using cDNA microarrays (Synteni/Incyte) and filter blots (Atlas Cancer Blot). Changes in 274 microarray elements representing 189 individual genes were detected. The remaining changes (216 elements) occurred in EST sequences or cDNAs with no published information. Sixteen genes from the cDNA arrays and ten from the filter arrays (18 total as 8 were overlapping) related to the TGF-β pathway are listed by name and GenBank number. Fold differences in green signify a higher signal in MCF-7/CN cells and red numbers signify a higher signal in the MCF-7/H2 cells. Asterisks after the fold differences denote differential hybridization of multiple elements followed by the number of elements that were averaged to give the final fold change. Each gene listed in black was included in this TGF-β pathway signature based on published observations  Click here for file
Genes (49): ADGRG1, ANXA3, ARMCX1, ATP6V1D, BACE1, BCL3, CADM1, CBFA2T3, CCNE2, CDKN1A, CISH, CITED2, COL18A1, ENTREP1, FZD2, GTF2IRD1, HBS1L, KAT2B, KLC1, KLF10, LAMB1, MARCKS, MPZL2, MRPS31, MSMB, N4BP3, NAP1L2, NR2F2, NT5C2, NUDT4, PAPSS2, PDE4DIP, PFKFB3, PHLDA1, RASGRP1, RGS16, SAP30, SCARB1, SEC24D, SMAD3, SNX1, SOX9, THBS1, TJP2, TMOD3, UGCG, ULK1, VAV3, WIPF1

Column: bcr1343-S5.xls-22504-Table_TS5
Caption: to exogenous, recombinant TGF-β1 for 6 or 24 h (Additional files 2, 3, 4, **5**)  Additional File 5A table (Excel file) listing the effects of 24 h TGF-β exposure on MCF-7 H2 cells. It includes 81 elements (0.4% of total) up- or down-regulated greater than 1.5-fold with a p-value < 0.01  Click here for file
Genes (66): ABL1, ADAM19, ADAMTS1, AKAP12, BHLHE40, BMPR2, CAVIN2, CHST11, CITED2, CLEC2B, COL1A1, COL4A1, COL4A2, CSF2, CXADR, CXCL8, DBT, DDB2, DNAJB2, EDN1, EREG, EVI2A, FLNB, FSTL3, GADD45B, GALNT10, GNAI3, GNAS, ID3, IER3, IGFBP3, IL11, JAG1, JARID2, JUNB, MYO10, NDST1, NOX4, NR2F2, NUAK1, PDLIM4, PLAU, PLEK2, PLPP3, PLXNA2, PMEPA1, PODXL, PTK2, PTPRE, PTPRK, PTX3, RGS4, RHOB, SERPINE1, SGK1, SLC19A2, SPHK1, TAGLN, TGFBI, THBS1, TUFT1, VEGFA, WNT5A, WNT5B, ZEB1, ZFP36L1

Column: bcr1343-S8.xls-22509-Table_TS8
Caption: both MDA-MB-231 CN and MDA-MB-231 H2 cells (Fig. 5c). Thus HER-2 overexpression, oncogenic ras [4**8**]  Additional File 8A table (Excel file) listing the effects of 6 h TGF-β exposure on MDA-MB-231 H2 cells. It includes 306 elements (1.4% of total) up- or down-regulated greater than 1.5-fold with a p-value < 0.01  Click here for file
Genes (396): ABCC1, ABCG2, ABL1, ACOX2, ACSL5, ADAM19, ADGRG1, ADGRG6, ADM, ADORA2B, ADRB2, ADTRP, AHNAK, AHR, AKAP12, ALDH3A2, ALDOC, ALOX5AP, ANGPTL4, ANKLE2, ANXA8, AP2B1, APPL2, AREG, ARFGAP1, ARG2, ARHGEF2, ASAP1, ASL, ATG12, B3GALNT1, BCL2L1, BDH2, BHLHE40, BID, BIN1, BIRC3, BMP1, BNIP3L, BPGM, CALB2, CAPRIN2, CAV1, CCNG2, CD24, CD40, CD55, CD58, CDC42EP3, CDC42SE1, CDH4, CDK17, CDKN1A, CENPE, CEP15, CEP170, CERK, CHST11, CHST3, CILK1, CITED2, CKLF, CLCN4, CLDN4, CLEC2B, CLIC3, CLK1, CLU, CNOT8, COL13A1, COL1A1, COL4A1, COL4A2, COL5A1, COL6A3, COL7A1, CREB3L1, CSF1, CSF1R, CTNNAL1, CTSD, CYP1B1, CYP26B1, CYP51A1, DAAM1, DAG1, DDB2, DENND2A, DENND2B, DHCR7, DLG1, DNAJB2, DOCK4, DPYSL2, DST, DUSP10, DUSP4, DUSP5, DUSP6, DVL1, DYNC1H1, EDN1, EFNB2, EGLN1, ELK3, EMC2, EMP1, ENO3, EPAS1, EPB41L4B, EPHB2, EPS8, EREG, ERG28, EVI2A, EVI2B, EZR, FADS2, FDFT1, FDPS, FEN1, FERMT1, FLRT2, FN1, FNBP1, FNDC3B, FOSL1, FOSL2, FOXA2, FOXF2, FSCN1, FST, FSTL3, FURIN, FZD7, GADD45B, GALNT10, GAS2L1, GBP1, GEM, GPRC5A, GRB10, GYG1, GYS1, HAS2, HERPUD1, HES1, HILPDA, HMGCR, HMGCS1, HMOX1, HPCAL1, HS3ST1, HSF2BP, HSPA4L, HTRA1, ID1, ID3, IDI1, IER2, IFI44, IGFBP1, IGFBP6, IL11, IL13RA1, INHBB, INPP4B, INSIG1, IRF7, IRS1, ITGA2, ITGA5, ITGA6, ITGAV, ITGB1, ITGB4, ITGBL1, ITPR1, IVNS1ABP, JAG1, JARID2, JUN, JUNB, KDELR3, KLF7, KLHDC2, KLHL7, KRT7, LAMA5, LAMB1, LAMB3, LAMC2, LAMTOR3, LBH, LIPG, LMCD1, LMNA, LOX, LOXL1, LOXL2, LPIN2, LPP, LRP5, LTBP2, LTBP3, LY96, MACF1, MAD1L1, MALL, MAP3K7CL, MAPK13, MAPK8IP3, MBP, MERTK, MFAP2, MKI67, MLXIP, MMP14, MSMO1, MTCL1, MYBL1, MYCBP, MYH9, MYO10, MYO5C, MYOF, NARF, NAV2, NCF2, NCOR2, NDST1, NEDD4L, NEDD9, NET1, NFE2L3, NKX3-1, NPC1, NPC2, NQO1, NR2F2, NREP, NRP1, NUAK1, OTUB2, P3H2, P4HA2, PARP4, PCGF2, PDE2A, PDLIM2, PDLIM4, PDLIM5, PHLDA1, PHLDA2, PIK3CD, PINK1, PKIA, PKP2, PLAAT4, PLAT, PLAU, PLAUR, PLEK2, PLIN2, PLK1, PLK2, PLOD2, PLPP3, PLS1, PMEPA1, PODXL, POLD4, POPDC3, PPARG, PPP1R14B, PPP1R15A, PRKDC, PRSS3, PSMB8, PSMD2, PTGER4, PTPRK, PTPRR, PTX3, PXDC1, PXN, PYGB, QPCT, RAB27A, RAB31, RABAC1, RALB, RBMS1, RBMS3, REPIN1, RFTN1, RGS10, RGS3, RHBDL2, RHOB, RHOD, ROR1, RPA3, RRAS, S100A13, S100A4, SAMHD1, SC5D, SCD, SCG5, SDC1, SEC24D, SECTM1, SEMA3A, SERPINE1, SERPINE2, SERTAD2, SGK1, SGPL1, SLC19A2, SLC25A37, SLC29A1, SLC7A11, SLC7A5, SLCO4A1, SMAD3, SMG6, SMOX, SMTN, SMURF2, SNAI2, SNAP23, SNAPC1, SOCS2, SOX4, SPAG4, SPAG5, SPANXA1, SPHK1, SPRED2, SPRY1, SPTAN1, SQLE, SRPX, STC1, STEAP1, STK10, STK38L, SYNE3, TACC2, TAGLN, TAGLN2, TAX1BP3, TBC1D4, TBC1D8, TBL1X, TCEAL1, TES, TFIP11, TFPI, TGFB1, TGFB2, TGFBI, THBD, THBS1, TIMP1, TIMP3, TM4SF1, TMEM50B, TNFAIP8, TNFRSF21, TOP2A, TP53I3, TPM1, TRIB1, TRIM16, TSPAN8, TUBA1A, TUBA4A, TUFT1, TXNRD1, UCP2, UGCG, ULK1, UPP1, UQCC1, VEGFA, VEGFC, VMP1, WNT5B, YPEL5, ZEB1, ZFP36L1, ZFYVE21, ZNF185, ZNF281

Column: bcr1343.nxml--Sequence_name
Caption: As we have observed for MCF-7 cells, HER-**2**  Dominant gene signatures induced by transforming growth factor-β1 in the mesenchymal MDA-MB-231 CN and MDA-MB-231 H2 cell linesANGPTL4EDN1VEGFDAAM1FSCN1KRT7KRTHB1MYO10NEDD9PLEK2PODXLPDLIM4SMTNSPAG4TAGLNTPM1TUBA3COL1A1COL4A1COL4A2COL5A1COL6A3COL7A1FN1ITGA2ITGA5ITGB1LAMC2MFAP2SDC1THBS1CLDN4ADAM19FURINMMP14PRSS3PLAUPLAURSERPINE1BMP1FSTL3IL11JAG1LTBP2LTBP3STC1TGFB1WNT5BCGBARHBARHDCSF1REPHB2MADH7MAPK13MAPK8IP3PIK3CDRAB31RALBSGNE1SPEC1TMEPAIABL1NET1PINK1PORCNPTPRKJUNJUNBMONDOASOX4BHLHB2SNAI2
Genes (70): ABL1, ADAM19, ANGPTL4, BHLHE40, BMP1, CDC42SE1, CLDN4, COL1A1, COL4A1, COL4A2, COL5A1, COL6A3, COL7A1, CSF1R, DAAM1, EDN1, EPHB2, FN1, FSCN1, FSTL3, FURIN, IL11, ITGA2, ITGA5, ITGB1, JAG1, JUN, JUNB, KRT7, LAMC2, LTBP2, LTBP3, MAPK13, MAPK8IP3, MFAP2, MLXIP, MMP14, MYO10, NEDD9, NET1, PDLIM4, PIK3CD, PINK1, PLAU, PLAUR, PLEK2, PMEPA1, PODXL, PORCN, PRSS3, PTPRK, RAB31, RALB, RHOB, RHOD, SCG5, SDC1, SERPINE1, SMTN, SNAI2, SOX4, SPAG4, STC1, TAGLN, TGFB1, THBS1, TPM1, TUBA1A, VEGFA, WNT5B

Column: bcr1343-S7.xls-22506-Table_TS7
Caption: As we have observed for MCF-**7**  Additional File 7A table (Excel file) listing the effects of 24 h TGF-β exposure on MDA-MB-231 CN cells. It includes 206 elements (0.9% of total) up- or down-regulated greater than 1.5-fold with a p-value < 0.01  Click here for file
Genes (203): ABCA1, ABL1, ACAP2, ACOX3, ADAM19, ADORA2B, ADRB2, ALDH3A2, ANGPTL4, ANKLE2, ANXA8, AREG, ARFGAP1, ARL4C, ATP5ME, ATP5PO, BCL2L1, BHLHE40, BIN1, BIRC3, BMPR2, BPGM, BRIX1, C11orf68, CAPRIN2, CCDC85B, CD58, CDC42EP3, CDC42SE1, CDK17, CDKN1A, CHST11, CHST3, CILK1, CITED2, CKLF, CLDN4, CLIC3, COL1A1, COL4A1, COL4A2, COL5A1, COL7A1, COMMD10, COX7B, CXCL8, CYP1B1, DAAM1, DDB2, DUSP4, DUSP6, DVL1, EDN1, EIF5A, EMP1, ETAA1, EVI2A, EVI2B, FERMT1, FHOD1, FOSL2, FOXA2, FOXF2, FSTL3, FURIN, FZD7, FZR1, GADD45B, GAS2L1, GLIPR1, GPRC5A, GRB10, GTPBP2, HERPUD1, HES1, HMOX1, HSF2, HSF2BP, ID1, ID3, IDH1, IFIT1, IL11, IL13RA1, INHBB, IRF7, IRS1, ITGA5, ITGAV, JAG1, JARID2, JUNB, KDM3A, KLF4, LAMB3, LAMC2, LAMTOR3, LDLR, LIF, LMNB1, LTBP2, MBNL2, MBP, MCFD2, MID1, MLXIP, MMP14, MTCL1, MYBL1, MYOF, NCF2, NDST1, NEDD4L, NEDD9, NET1, NFIB, NFIL3, NKX3-1, NR2F2, NUP62, OTUB2, P4HA2, PDLIM2, PDLIM4, PHLDA1, PIK3CD, PKIA, PLAU, PLAUR, PLEK2, PLIN2, PLK2, PLOD2, PLS1, PMEPA1, PPARD, PPP3R1, PTPRE, PTPRK, PTPRO, PTPRR, PTX3, PXDC1, QKI, RAD17, RFC1, RGS10, RGS3, RHOB, RHOF, RIN2, RRAD, SAR1A, SDC1, SERPINB1, SERPINE1, SERTAD2, SGK1, SH3BP4, SLC19A2, SLC25A37, SLC29A1, SLC4A2, SLC7A11, SLC7A6, SLCO4A1, SLK, SMOX, SMTN, SNAI2, SOCS2, SOX9, SPHK1, SS18, SSX2IP, STARD13, STC1, STK38L, STX3, SULT1A2, SYNJ2, TAGLN, TBC1D4, TBC1D8, TFIP11, TGFB1, TGFBI, THBS1, TIMP3, TNFAIP8, TNFRSF21, TP53I3, TPM1, TRIB1, TSC22D3, TSPAN12, TUFT1, ULK1, VEGFA, VMP1, WNT5B, YIPF5, ZEB1

Column: bcr1343-S9.xls-TGFß_modul_sorted-Primary_Sequence_Name
Caption: to exogenous, recombinant TGF-β1 for 6 or 24 h (Additional files 6, 7, 8, **9**)  Additional File 9A table (Excel file) listing the effects of 24 h TGF-β exposure on MDA-MB-231 H2 cells. It includes 605 elements (2.7% of total) up- or down-regulated greater than 1.5-fold with a p-value < 0.01  Click here for file
Genes (135): A2M, ACVR1, ACVR1B, ACVR2A, ACVR2B, ACVRL1, AR, ATF1, ATF2, ATF3, ATF4, ATF5, ATF6, ATF6B, ATF7, AXIN1, BMP1, BMP10, BMP15, BMP2, BMP3, BMP4, BMP5, BMP6, BMP7, BMP8B, BMPR1A, BMPR1B, BMPR2, CITED1, CITED2, CREB1, CREB3, CREBL2, CTNNB1, DAB1, DAB2, DCN, DCP1A, E2F1, E2F2, E2F3, E2F4, E2F5, E2F6, EIF3I, ENG, INHA, INHBA, INHBB, INHBC, INHBE, IPO5, ITGAV, ITGB6, JUN, KAT2B, KPNB1, LEF1, LTBP1, LTBP2, LTBP3, LTBP4, MDM2, MDM4, MECOM, MED15, MEN1, MMP1, MMP10, MMP11, MMP12, MMP13, MMP14, MMP15, MMP16, MMP17, MMP19, MMP2, MMP20, MMP23B, MMP24, MMP25, MMP26, MMP27, MMP28, MMP3, MMP7, MMP8, MMP9, NCOR1, NCOR2, NR3C1, NUP153, NUP214, RUNX1, RUNX2, RUNX3, SKI, SKIL, SMAD1, SMAD2, SMAD3, SMAD4, SMAD5, SMAD9, SMURF1, SMURF2, SPTBN1, SPTBN2, SPTBN4, SPTBN5, STAT3, STRAP, TCF4, TCF7, TCF7L2, TFE3, TGFB1, TGFB2, TGFB3, TGFBI, TGFBR1, TGFBR2, TGFBR3, TGFBRAP1, TGIF2, THBS1, THBS2, THBS3, THBS4, TNPO1, VDR, ZEB2, ZFYVE9

Column: bcr1343-S2.xls-15090-Table_TS2
Caption: To investigate whether or not HER-**2**  Additional File 2A table (Excel file) listing the effects of 6 h TGF-β exposure on MCF-7 CN cells. It includes 76 elements (0.3% of the total 22,283 elements queried) up- or down-regulated greater than 1.5-fold with a p-value < 0.01  Click here for file
Genes (250): ABCC1, ABCD3, ABCG2, ADGRG1, AGR2, AGRN, ALDH6A1, APOBEC3B, ARHGDIA, ASNS, ASPM, ATAD2, ATP11B, AURKA, AURKB, BACE1, BARD1, BCL3, BIRC5, BLVRB, BMP5, BMP7, BMPR2, BRIP1, BST2, BUB1, BUB1B, CACNG4, CADM1, CAPN15, CBFA2T3, CCN5, CCNA2, CCNB1, CCNB2, CCNE2, CD59, CDC20, CDC25C, CDCA3, CDH11, CDKN1A, CDKN2C, CDKN3, CDT1, CENPA, CENPE, CENPF, CENPM, CENPN, CENPQ, CEP55, CHPT1, CISH, CKS1B, CKS2, COL18A1, COL4A5, COL5A1, CORT, DDB2, DHFR, DIDO1, DLGAP5, DNAJC9, DONSON, DRD5, DZIP3, EBP, ECT2, EIF5A, ELK3, ELOVL2, ENPP1, ERAP1, ESPL1, EXOSC8, EZH2, FAM149B1, FANCA, FBXO5, FDPS, FEN1, FHOD1, FKBP1A, FOXM1, FOXO1, FZD2, GALNT10, GBP2, GGH, GMNN, GPSM2, H1-0, H1-10, H2AX, HDGFL3, HELLS, HMGB2, HMMR, HOMER3, ID1, IFI27, IFI44, IFI44L, IFI6, IFIH1, IFIT1, IGF1R, IGFBP5, INSIG1, IRS2, KCNK15, KDELR1, KDM5B, KIF11, KIF14, KIF15, KIF20A, KIF23, KIF2C, KIF4A, KIFC1, KLF10, LAMB1, LBR, LGALS3BP, LIG1, LMNB1, LONP1, LSM5, MAD2L1, MAGED2, MAPKAPK2, MCM10, MCM7, MELK, MKI67, MLEC, MPHOSPH9, MPPED2, MSMB, MT1H, MT1X, MT2A, MUC1, MXD3, MYBL1, MYBL2, N4BP3, NCOA4, NDC80, NEBL, NEK2, NMI, NOTCH3, NRBP1, NRP1, NUCB2, NUSAP1, OAS1, OAS3, OIP5, PAPSS2, PBK, PCK2, PCLAF, PCNA, PDXK, PDZRN3, PFKFB3, PHGDH, PHLDA1, PLK4, PLSCR1, PMEPA1, POLD1, POLE2, PRC1, PRIM1, PRKCD, PSMB9, PSMC3IP, PSRC1, PTP4A1, PTPRF, PTTG1, PXMP2, PXN, RAB40B, RACGAP1, RAD51AP1, RAD51C, RASA4, RASGRP1, RFC4, RFC5, RGS16, RHOQ, RNASEH2A, RRM1, RRM2, SCARB1, SGCG, SGK3, SHCBP1, SLC16A7, SLC39A8, SLC3A2, SLC7A11, SLC7A5, SMAD3, SMC2, SMC4, SPAG5, SPC25, SPOCK1, STAT1, STC2, TACC3, TANK, TGFB1, THBS1, TK1, TMEM97, TMPO, TNFRSF12A, TOP2A, TPD52, TPM4, TPX2, TROAP, TTK, TUBG1, TXNIP, TYMS, UBE2C, UBE2L6, UBE2S, UGCG, ULK1, USP1, VAV3, VRK1, WDHD1, WIPF1, XBP1, ZFP36L1, ZFP36L2, ZWINT
